Paper: PMC5848449
Gene lists read by software from the paper's tables and supplementary files (Rummagene). Names were converted to human gene symbols, whatever the organism studied; row order is not kept.

Column: 13071_2018_2754_MOESM3_ESM.xlsx-differentially_expressed-up-regulated_in_control_monolayers
Caption: genes were found to be differentially expressed at a FDR < 0.05 (Additional file **3**)  Table S1. Host cell genes differentially expressed at a FDR < 0.05. (XLSX 92 kb)
Genes (373): ACAA2, ACADS, ACO2, ACOT13, ACOX1, ACSL1, ACSL3, ACSS2, ACTR2, ACY1, ADAMTS1, ADGRG1, ADI1, ADSL, AGO1, AIF1, AIFM1, AKAP3, ALDH2, ALDOC, ALG9, ANAPC16, ANGPTL7, ANXA4, ANXA8, AP1M1, AP2B1, APC2, APEH, APLP2, APOBEC3F, APP, AQP3, ARAF, ARHGAP8, ARHGEF2, ASCC1, ATG2A, ATG4C, ATG7, ATG9A, ATP1A1, ATP2B1, ATP5MC3, ATP5MG, ATP6V1A, ATP9A, BBS4, BCAS1, BEX1, BLOC1S5, BMP4, BPHL, BRCC3, BTG1, CALM3, CAMK2D, CAMK2G, CAPN1, CAPN7, CASP1, CASP8, CAST, CAT, CC2D1A, CCDC91, CCNG1, CCPG1, CCR1, CD59, CD70, CD82, CDC42, CDH11, CDK5, CDKN2A, CDKN2B, CERS4, CFAP263, CIDEA, CIRBP, CIRSR, CLDN8, CNDP1, CNDP2, COMMD10, COMT, COPB1, COPG2, COX6C, CP, CPNE1, CRACR2B, CROT, CRYZL1, CSTF3, CTNNB1, CTSA, CTSB, CTSL, CWF19L2, CYB5A, DCAF8, DDIT4, DDR1, DECR1, DHRS11, DHRS4, DHRS7, DHX58, DIAPH1, DIRAS3, DMBT1, DNAJB13, DPYD, DYNC1I2, DYNC2LI1, ECH1, EFEMP1, EFNA1, EHMT2, ENG, ENHO, EPHX1, ERLIN2, ETFB, F2R, FAM107A, FBXL4, FBXO21, FBXO32, FECH, FGL2, FIG4, FNTB, FPGT, FRRS1, FTH1, FTL, FUT1, FZD2, GABBR1, GALM, GALNS, GATA3, GBA1, GBP2, GEMIN8, GFAP, GHITM, GLRX3, GNA14, GNAI2, GNPAT, GOT2, GPI, GRN, GSS, GSTA4, GSTZ1, GUSB, H3C6, HACL1, HDDC3, HES1, HEXA, HEXB, HHEX, HK1, HNF1B, HNF4A, HNMT, HNRNPM, HOPX, HPS3, HSD17B4, HSH2D, HSP90AA1, HSP90AB1, HYAL1, HYKK, IFIT1, IGF1R, IGFBP5, IGFBP7, IKBIP, IL13RA1, IL4R, INPP5K, INTS3, IRF7, ITPK1, IVD, JAK1, KCNE3, KCTD1, KHDRBS1, KLF10, KRCC1, KRT8, LACTB, LDHA, LIMS1, LIPA, LNPEP, LOX, LPIN3, LRRC51, MAGED1, MAP1LC3A, MAPK1, MASP2, MDK, MED21, MFSD6, MOCS2, MPI, MRPL2, MRPS9, MTCH1, MTMR11, MUC20, MX1, MX2, MYD88, NAMPT, NAXD, NCK1, NCOA1, NHERF1, NIT2, NPEPL1, NR2F2, NRBP1, NUCB1, OAS1, OAS2, OAZ2, OCA2, OLFML2A, OLR1, OPTN, OXSR1, P4HA1, PBX2, PC, PCBD1, PCED1A, PCK2, PDZK1IP1, PEX2, PEX3, PEX6, PFKM, PGM1, PHGDH, PIK3C3, PITX2, PKIG, PLCD1, PLD3, PLIN2, PLRG1, PMEPA1, PPARD, PPP2CA, PPP6C, PRDX2, PRDX5, PRKAG1, PRKCSH, PSEN1, PSME1, PTEN, PYGL, QDPR, RAB10, RENBP, RIGI, RIT1, RNASEH2A, RNASEL, RPS6KA1, RSAD2, RTF2, SAT2, SCARB2, SCCPDH, SCD, SCNN1A, SCP2, SEC23B, SELENOP, SFT2D2, SH3GLB1, SIRT1, SIRT2, SIRT3, SKIC2, SKP2, SLC27A1, SLC2A2, SLC35F5, SLC44A4, SLC46A3, SLC7A4, SLC7A7, SLPI, SMAD3, SMAD7, SMAD9, SMYD2, SNAPIN, SNX6, SOCS5, SPAG6, SPATA20, SRI, STARD10, STAT1, STAT2, STX6, SUCLG1, SUDS3, SULT2B1, SUMF1, SYK, SYNJ2BP, TBCD, TCN2, TDP2, TEX9, TFIP11, TGFB1, TLR1, TLR3, TMEM59, TMEM63A, TMOD3, TMSB4X, TMX4, TNFAIP8, TNFSF10, TP53, TPD52, TPI1, TPM1, TPRG1L, TRA2A, TRAP1, TRPC1, TRPV4, TSPAN1, TSPAN3, TSPO, TXN2, TXNIP, TYK2, USF1, USP19, VCP, VPS45, WFDC1, WNT10B, XRCC6, YIF1B, YIPF3, ZC3HAV1, ZC4H2, ZER1, ZFP64, ZNF181, ZNF395

Column: 13071_2018_2754_MOESM3_ESM.xlsx-differentially_expressed-up-regulated_in_infected_monolayers
Caption: genes were found to be differentially expressed at a FDR < 0.05 (Additional file **3**)  Table S1. Host cell genes differentially expressed at a FDR < 0.05. (XLSX 92 kb)
Genes (382): ABHD5, ACTR3, ADIPOR1, AGO2, AHCY, AIMP2, ALG10, APEX1, AQP9, AREG, ARF1, ARF4, ARF6, ARMC1, ARPC2, ASF1B, ATF4, ATG4D, ATP1B1, ATP2A2, AURKA, AURKB, AZIN1, BAZ1A, BCL10, BCL2L1, BDNF, BIN1, BLM, BMAL1, BMP2, BPNT2, BRD2, BRIX1, BZW1, CASP3, CAV1, CAV2, CCDC59, CCN2, CCNA2, CCNB1, CCNB2, CCNE2, CCT2, CD151, CD55, CD69, CDA, CDC25B, CDC25C, CDC37, CDK1, CDK2AP1, CHCHD4, CHMP4C, CHORDC1, CHSY1, CKAP4, CKS1B, CLDN4, CLDN6, CPEB2, CREB3, CRK, CRLF3, CSE1L, CSTF1, CXCL16, CXCL2, CYCS, CYP1A1, CYRIB, CYTH2, DAZAP1, DBF4, DDX39B, DDX3X, DEFB1, DEGS1, DHFR, DHX15, DKC1, DKK1, DNAJA1, DNAJB11, DNMT1, DNTTIP2, DPH3, DPP4, DSTN, DUSP1, DYNLL1, EAF1, ECI2, EDN1, EEF1E1, EGR2, EIF4A1, EIF4A2, EIF4G1, ELOVL1, EMP3, ENOPH1, ESRRA, ETS1, EZH2, F3, FABP3, FAM177A1, FAT1, FKBP4, FOS, FOXN3, FUS, G3BP1, GADD45G, GATA2, GBA2, GFPT1, GJA1, GNPNAT1, GOLT1B, GPAT4, GPN3, GRB2, GSK3B, GSTO1, H2AZ1, HABP4, HACE1, HBEGF, HMGA1, HMGB1, HMGB2, HMGCR, HMGN2, HNRNPA1, HNRNPAB, HNRNPH3, HNRNPK, HSDL2, HSF1, HSP90B1, HSPA8, HSPD1, HSPE1, ID1, ID2, IDO1, IFNL3, IFRD1, IGFBP3, IMP3, INPP1, IPO5, ITGB1, JPT1, KCNN4, KIF22, KLF13, KLF4, KLF5, KLF6, LARP7, LDLR, LETM1, LGALS3, LIN52, LIPG, LNPK, LONP1, LRP8, LRRC59, LSM3, LYSET, MAK16, MAL2, MANF, MAP2K1, MAPRE1, MBNL3, MCL1, MCMBP, MDH2, METTL25B, MFGE8, MKI67, MLLT11, MMD, MMGT1, MNAT1, MOCS3, MPZL2, MRPL15, MRPL17, MRPL40, MRPL44, MRTO4, MSX1, MTDH, MTFR2, MXD3, MYBL2, MYC, MYL9, MYO6, NABP1, NAP1L4, NAPA, NCAPH2, NDEL1, NFATC2IP, NFKBIA, NFYB, NGDN, NHLRC2, NIP7, NME1, NOP2, NOP56, NPC1, NPC2, NPPB, NR4A2, NR6A1, NSFL1C, NTMT1, NUDC, NXF1, PAFAH1B1, PALM2AKAP2, PBK, PCNA, PEAK1, PEDS1, PEG10, PES1, PFN1, PGLYRP2, PHLDA2, PICALM, PIP5K1A, PKMYT1, PLAU, PLP2, PPAN, PPIA, PPID, PPP1R14B, PPP1R18, PPP2R2A, PRELID1, PRELID3B, PRNP, PRPF3, PRPF40A, PRRG4, PSMA5, PSMB9, PSMC1, PSMC2, PSMG1, PTBP1, PTGS2, PTP4A2, RAB35, RAB9A, RAD51, RAD54L, RANBP1, RAP2A, RB1, RBM25, RBMX, RCAN1, RCN2, RFC3, RGCC, RGS2, RND3, RNF4, RPP38, S100A10, S100A14, S100A16, SAR1A, SBDS, SDC4, SDCBP2, SEC61A1, SELENOI, SELENOS, SELENOT, SEPHS2, SET, SFN, SFXN1, SLBP, SLC1A1, SLC23A2, SLC25A25, SLC30A5, SLC33A1, SLC41A1, SLC7A1, SLC7A2, SMAP2, SMNDC1, SNRPA, SNRPD3, SNRPF, SNU13, SOCS6, SOD2, SOX9, SPINT1, SPP1, SPRY1, SQLE, SRFBP1, SRSF1, SRSF2, SS18, SSR1, STARD4, STMN1, STT3A, SUV39H2, TAGAP, TAGLN, TBC1D10B, TCF19, TCP1, TEAD4, TES, TGIF1, THBD, THBS1, THOC6, THOP1, TIMP1, TJP2, TLNRD1, TMCC1, TMEM183A, TMEM33, TMEM38B, TMPO, TNFAIP3, TNFRSF12A, TNFRSF1A, TOR1AIP2, TPM2, TPM3, TPM4, TUBA1B, TUBB2A, TUBB2B, TVP23B, TXN, TXNL1, TXNRD1, UBE2W, UNC5B, USP7, UTP11, UTP15, UTP3, UXS1, VAPB, VCL, VEGFA, VGLL3, VLDLR, VRK1, WASF2, WDR62, WIPF2, ZCCHC8, ZCCHC9, ZFAND5
